Paper: PMC12830457
Gene lists read by software from the paper's tables and supplementary files (Rummagene). Names were converted to human gene symbols, whatever the organism studied; row order is not kept.

Column: 415_2026_13621_MOESM2_ESM.xlsx-Proteins_dysregulated_in_muscle-Unnamed_1
Genes (339): ABHD11, ACBD3, ACLY, ACSF2, ACTC1, ADK, AFM, AGFG1, AGK, AGO1, AGPAT1, AGT, AHCYL2, AIMP2, AKAP12, ANP32A, ANXA1, AP2A2, AP2M1, AP2S1, APOA1, APOA4, APOC1, ARCN1, ARF4, ARHGAP1, ARHGDIB, ARL3, ARL8A, ARPC1A, ARPC1B, ARPC2, ARPC3, ARPC5, ASPN, ATL3, ATP1B4, ATP2B4, ATP6V1E1, B2M, BASP1, BGN, BPNT1, C1S, C4B, C8A, C8orf82, CAPG, CAST, CAVIN3, CBR4, CBX1, CBX3, CD34, CD44, CDC5L, CFI, CHTOP, CILP, CIRBP, CKAP4, CLIC1, CLIC4, CLTC, CNOT12, COL12A1, COL14A1, COL6A6, COPA, COPB1, COPB2, COPE, COPG1, COPS6, COPZ1, CORO1A, CORO1B, CORO1C, CPNE3, CRYAB, CTNND1, CTSG, DBI, DBN1, DBNL, DDAH2, DDRGK1, DDX17, DDX42, DDX5, DHODH, DNPH1, DPM1, DPYSL2, DSTN, ECHDC2, EFEMP1, EGFLAM, EHD3, EHD4, EIF2A, EIF2AK2, EIF2B1, EIF2B4, EIF2S3, EIF3F, EIF5B, ELAVL1, ELN, EMILIN1, EMILIN2, EPB41L2, EPN1, ERGIC1, EXOC4, F13A1, FABP4, FAM114A1, FBLN2, FITM1, FKBP10, FKBP2, FKBP4, FLNB, FMOD, FSCN1, FTL, FUBP1, FUS, GABARAPL2, GAMT, GBF1, GCSH, GGT5, GLIPR2, GNAI2, GTF2I, H1-5, H2AC21, HACL2, HBA1, HBG1, HCFC1, HDLBP, HEBP1, HINT1, HMCN2, HMGN2, HNRNPAB, HNRNPF, HNRNPM, HNRNPUL1, HPCAL1, HSD17B12, HSP90B1, HSPA12B, HSPB6, IAH1, IARS1, ILF2, ILF3, IQGAP1, IRGQ, ISYNA1, ITIH1, ITIH2, KANK2, KHSRP, LAMP1, LGALS3, LGALSL, LMAN2L, LRRC59, LSS, LUM, MAGED2, MAP1B, MAP1S, MAPRE1, ME2, MFAP4, MFAP5, MIF, MIX23, MRPL12, MRPL38, MRPL39, MRPL44, MVP, MYADM, MYDGF, MYH10, MYH7B, MYL6, MYO1B, MYOF, NAGK, NANS, NAPG, NEK7, NES, NFIB, NFU1, NMNAT1, NOL3, NRP1, NUCKS1, NUDT21, OGN, PAIP1, PALM, PCYT1A, PDIA4, PDIA6, PDK1, PDP1, PDS5B, PELO, PGRMC1, PHGDH, PICALM, PITRM1, PLIN1, PNPT1, POGLUT3, POR, POSTN, PPIB, PPIL1, PPP1CB, PRDX4, PSIP1, PSPC1, PTBP1, PUF60, PURB, RAB5C, RBM3, RBM39, RBM8A, RECQL, RHOT1, RIC8A, RO60, RPL10, RPL10A, RPL14, RPL18A, RPL29, RPL3, RPL30, RPL31, RPL34, RPL37A, RPL38, RPL8, RPLP2, RPRD1B, RPS15, RPS23, RPS7, RRAGC, RRBP1, S100A10, S100A11, S100A8, SAFB2, SAMHD1, SAR1A, SEC23A, SEC23B, SEC31A, SEC61A1, SEC61B, SEC62, SERPINA4, SERPINB9, SERPINF2, SERPINH1, SF3B1, SFXN3, SIRT3, SLC25A24, SLC29A1, SMDT1, SMTN, SNRPA1, SNX17, SNX6, SPTAN1, SQOR, SRM, SRP14, SRP54, SRP9, SRSF6, SSR1, SSR4, STAT3, STMN1, SUMO2, SURF4, TARS3, THBS4, TKT, TMED2, TMED9, TMEM167A, TMEM33, TMSB4X, TNPO1, TNXB, TPM4, TPPP3, TPR, TRAPPC5, TRIM28, TUBB, TUBB6, TXNDC12, TXNDC5, TYMP, UBQLN1, UBQLN2, UBR4, UBXN4, UFC1, UFL1, UGDH, UPF1, UROD, USP13, UTRN, VCAN, VIM, VPS35L, ZMPSTE24, ZW10, ZYX

Column: 415_2026_13621_MOESM2_ESM.xlsx-Proteins_dysregulated_in_muscle-Unnamed_9
Genes (77): AAMDC, ALDOC, APEH, ARPP19, ATP2A2, ATP2A3, ATP6V1G1, ATP8A1, BLVRB, CA2, CAPZA2, CBR1, COX6B1, CPA3, CSRP3, DPT, ENSA, FABP3, FHL1, FHOD1, FXR2, GGCT, GLRX, GOT1, GPI, GPT, GSTM3, HEBP2, HINT3, HSPA2, IDE, IMPA2, JPH1, KLHL40, LDHA, MACROD1, MAOB, MAPT, MCCC1, ME1, MRPS30, MYBPC2, MYH1, MYH4, MYH6, MYL3, NAMPT, NDUFA5, NDUFA7, NEB, PARK7, PCBD2, PDLIM7, PGK1, PGM1, PHKA1, PHKB, PHKG1, PLN, PMP2, PRDX6, PREP, PRKAR2A, PURA, RPS5, SELENBP1, SERPINB1, SLC25A4, SLC37A4, SYNPO2, SYPL2, TCAP, TMOD4, TOM1, TPI1, TTN, YBX3

Column: 415_2026_13621_MOESM2_ESM.xlsx-Transcription_related_proteins-Increased_protein
Genes (34): CBX1, CBX3, EIF2A, EIF2AK2, EIF2B1, EIF2B4, EIF3F, ELAVL1, FUBP1, GTF2I, H1-5, H2AC21, HCFC1, HMGN2, HNRNPAB, HNRNPF, HNRNPM, HNRNPUL1, ILF2, ILF3, KHSRP, NFIB, PSIP1, PTBP1, PUF60, PURB, RBM3, RBM39, RBM8A, SAFB2, SRSF6, STAT3, TRIM28, UPF1

Column: 415_2026_13621_MOESM2_ESM.xlsx-Vesicle_related_proteins-Increased_protein
Genes (42): AP2A2, AP2M1, AP2S1, ARCN1, ARF4, ARL3, ARL8A, BASP1, CAVIN3, CLIC1, CLIC4, CLTC, COPA, COPB1, COPB2, COPG1, COPZ1, DBNL, EHD3, EHD4, EPN1, EXOC4, GABARAPL2, LAMP1, MVP, PICALM, RAB5C, SAR1A, SEC23A, SEC23B, SEC31A, SEC61A1, SEC61B, SEC62, SNX17, SNX6, TMED2, TMED9, TMEM167A, TMEM33, TRAPPC5, UTRN

Column: 415_2026_13621_MOESM2_ESM.xlsx-Vesicle_related_proteins-Decreased_protein
Genes (10): ATP2A2, ATP2A3, ATP6V1G1, ATP8A1, JPH1, MAPT, PRDX6, SLC37A4, SYPL2, TOM1

Column: 415_2026_13621_MOESM3_ESM.xlsx-Tabelle1-Thermofisher_qPCR_Taqman_Assays
Genes (11): CRYAB, MMP9, PGK1, PHGDH, PIK3IP1, POSTN, RHOA, RPL18, RPL19, RPL28, RPL4

Column: 415_2026_13621_MOESM4_ESM.xlsx-Proteins_dysregulated_in_EVs-Unnamed_8
Genes (46): ABI3BP, ACTB, ACTG1, ANK3, ANXA11, APOA1, APOC1, APOC2, APOC3, APOE, APOF, APOL1, APOM, C1QB, C1QC, C1S, C4BPB, CAP1, CD81, CD9, CFHR4, CR2, EPB42, FBN1, FCN2, FGL2, FLNA, FN1, HLA-A, IGK, ITIH4, KLKB1, LDHB, MASP1, MASP2, MBL2, PARVB, PI16, PIGR, PLEK, PON3, SAA4, SERPINF1, TFRC, TLN1, VWF
